Gene lists read by software from the paper's tables and supplementary files (Rummagene). Names were converted to human gene symbols, whatever the organism studied; row order is not kept.

Genes (6): P2RY4 P2RX4 PTGIR P2RX5 P2RY11 P2RX6
Column: cvaa161_supplementary_data.docx-0-Gene
Caption: A more detailed description of methods can be found in the **Supplementary material online**  Click here for additional data file

Paper: PMC7983006
